Source: Rummagene, which extracts columns of genes from supplementary tables. Genes are given as human symbols even where the study used another organism, and not in the table's order.

Genes (9): C12orf57, C2, C3, C4A, C5, C7, C9, PLAC8, SUPT20H
Column: 42004_2025_1604_MOESM1_ESM.pdf-7-Atom_1

Genes (8): BBS9, C12orf57, C2, C3, C4A, C6, C9, PLAC8
Column: 42004_2025_1604_MOESM1_ESM.pdf-7-Atom_2

Genes (6): BBS9, C2, C3, C5, C7, SUPT20H
Column: 42004_2025_1604_MOESM1_ESM.pdf-7-Atom_3

Genes (9): BBS9, C12orf57, C3, C4A, C5, C7, C9, PLAC8, SUPT20H
Column: 42004_2025_1604_MOESM1_ESM.pdf-7-Atom_5

Genes (5): C12orf57, C2, C4A, C5, C7
Column: 42004_2025_1604_MOESM1_ESM.pdf-8-C1

Genes (5): C12orf57, C7, C9, PLAC8, SUPT20H
Column: 42004_2025_1604_MOESM1_ESM.pdf-8-C3_1

Genes (7): BBS9, C12orf57, C2, C3, C4A, C5, C6
Column: 42004_2025_1604_MOESM1_ESM.pdf-9-A

Genes (7): C12orf57, C2, C3, C4A, C5, C7, SUPT20H
Column: 42004_2025_1604_MOESM1_ESM.pdf-9-B

Genes (8): C12orf57, C2, C3, C4A, C5, C6, C9, PLAC8
Column: 42004_2025_1604_MOESM1_ESM.pdf-9-C

Genes (10): C12orf57, C2, C3, C4A, C5, C6, C7, C9, PLAC8, SUPT20H
Column: 42004_2025_1604_MOESM1_ESM.pdf-9-D

Genes (7): C2, C3, C5, C7, C9, PLAC8, SUPT20H
Column: 42004_2025_1604_MOESM1_ESM.pdf-10-C1

Genes (6): C12orf57, C5, C7, C9, PLAC8, SUPT20H
Column: 42004_2025_1604_MOESM1_ESM.pdf-10-C10

Genes (10): BBS9, C12orf57, C2, C3, C4A, C5, C6, NUCLEOLIN, POLR3H, SUPT20H
Column: 42004_2025_1604_MOESM1_ESM.pdf-15-C10

Genes (7): C2, C3, C4A, C5, C6, C7, C9
Column: 42004_2025_1604_MOESM1_ESM.pdf-17-Atom

Genes (5): C2, C3, C4A, C5, C9
Column: 42004_2025_1604_MOESM1_ESM.pdf-19-Atom

Genes (8): C12orf57, C2, C3, C4A, C6, C7, C9, PLAC8
Column: 42004_2025_1604_MOESM1_ESM.pdf-28-Atom_2

Genes (11): BBS9, C12orf57, C3, C4A, C5, C6, C7, C9, PLAC8, SUPT20H, TBL1XR1
Column: 42004_2025_1604_MOESM1_ESM.pdf-28-Atom_3

Genes (7): C12orf57, C2, C3, C7, C9, PLAC8, PSMD1
Column: 42004_2025_1604_MOESM1_ESM.pdf-29-Atom_5

Genes (5): C12orf57, C3, C7, C9, PLAC8
Column: 42004_2025_1604_MOESM1_ESM.pdf-31-C1

Genes (6): C12orf57, C2, C4A, C6, PLAC8, PSMD1
Column: 42004_2025_1604_MOESM1_ESM.pdf-31-C17

Genes (5): C3, C5, C7, PLAC8, SUPT20H
Column: 42004_2025_1604_MOESM1_ESM.pdf-31-C9

Genes (6): C12orf57, C2, C4A, C6, PSMD1, SUPT20H
Column: 42004_2025_1604_MOESM1_ESM.pdf-31-C10

Paper: PMC12274428
